Paper: PMC11039687
Gene lists read by software from the paper's tables and supplementary files (Rummagene). Names were converted to human gene symbols, whatever the organism studied; row order is not kept.

Column: 41598_2024_60099_MOESM1_ESM.pdf-0-Gene_name
Genes (21): CRCT1 CRNN FLG FLG2 HRNR IVL KPLCE KPRP LCE6A LCE7A LELP1 PGLYRP3 PGLYRP4 PRR9 RPTN S100A11 S100A9 SMCP SPRR4 TCHH TCHHL1
